Paper: PMC12374585
Gene lists read by software from the paper's tables and supplementary files (Rummagene). Names were converted to human gene symbols, whatever the organism studied; row order is not kept.

Column: thnov15p8404.nxml-Table_1-Target_RNA
Genes (8): NSUN6 NOP2 NSUN5 TET2 NSUN4 YBX1 NSUN2 ALYREF

Column: thnov15p8404.nxml-Table_1-Function
Genes (52): RAPGEF4 FOXC2 HDGF PEBP1 LRRC8A E2F1 APOL1 SOAT2 CDC42 EZH2 PFAS SLC7A11 ATG9A CTNNB1 KSR1 PKM GRB2 PTEN TRIM28 CDH3 YAP1 KRT13 CD274 NLRP3 SKIL SRSF6 CDC20 FABP5 HGH1 EEF1A2 ENO1 TSPAN13 SREBF2 GPX4 EGFR PFKFB4 GLS RNF115 NDRG1 MAGEA1 CSF2 QSOX1 METTL1 TIAM2 NME1 LAMC2 NTN1 ORAI2 NXPH4 SMOX AR NOTCH1
